Paper: PMC10185886
Source: Rummagene, which extracts columns of genes from supplementary tables. Genes are given as human symbols even where the study used another organism, and not in the table's order.

Column: Table_1.xlsx-S1-Immune-related_proteins_targeted_for_the_multiplexed_IO-2_immuno-MRM_assay_panel_References_indicate_relevance_for_roles_of_the_protein_in_immuno-oncology
Caption: The target immune-related proteins were selected by searching the literature for immunomodulatory proteins ( **Supplementary Table 1**)  Click here for additional data file
Genes (41): ALCAM, ARG1, BAX, BCL10, BTK, BTLA, CD38, CD4, CD48, CSF2RA, ERCC2, FOXO1, HLA-DRA, HLA-E, IDO1, IFIT1, IFIT2, IFIT3, IL16, IL1A, IL2RG, IL6R, ITGAX, LGALS9, LY75, MCL1, MGMT, MPO, MSH6, MST1, PMS1, POLD1, PVR, RB1, SIGLEC1, SIGLEC7, SPP1, TAP1, TAPBP, XRCC5, ZAP70

Column: fonc-13-1168710.nxml--Gene_symbol
Caption: target immune-related proteins were selected by searching the literature for immunomodulatory proteins ( Supplementary **Table 1**)  Proteins and peptides targeted in the “IO-2” immuno-MRM assay panelALCAMARG1BAXBCL10BTKBTLACD38CD4CD48CSF2RAERCC2FOXO1GAPDHHLA-DRAHLA-EIDO1IFIT1IFIT2IFIT3IL16IL1AIL2RGIL6RITGAXLGALS9LY75MCL1MGMTMKI67MPOMSH6MST1PMS1POLD1PVRRB1SIGLEC1SIGLEC7SPP1TAP1TAPBPXRCC5ZAP70
Genes (43): ALCAM, ARG1, BAX, BCL10, BTK, BTLA, CD38, CD4, CD48, CSF2RA, ERCC2, FOXO1, GAPDH, HLA-DRA, HLA-E, IDO1, IFIT1, IFIT2, IFIT3, IL16, IL1A, IL2RG, IL6R, ITGAX, LGALS9, LY75, MCL1, MGMT, MKI67, MPO, MSH6, MST1, PMS1, POLD1, PVR, RB1, SIGLEC1, SIGLEC7, SPP1, TAP1, TAPBP, XRCC5, ZAP70
